Paper: PMC4833866 (part 1 of 2)
Gene lists read by software from the paper's tables and supplementary files (Rummagene). Names were converted to human gene symbols, whatever the organism studied; row order is not kept.

Column: ncomms11256-s6.xlsx-1-Human_Gene; ncomms11256-s6.xlsx-2-Human_Gene; ncomms11256-s6.xlsx-3-Human_Gene; ncomms11256-s6.xlsx-4-List_includes_2
Caption: Supplementary Data 5Analysis of expression, copy number and methylation for human GIS genes in colorectal cancer
Genes (20): CCNB1, DNAJA4, FANCM, HDAC1, MLH1, MMS19, POLI, PPP2R5E, RAD51, RBBP8, RPA1, RPA2, TOP3A, TP53BP1, UBR1, VPS53, WAPL, WDHD1, XRCC6, ZSWIM7

Column: ncomms11256-s6.xlsx-5-Human_Gene; ncomms11256-s6.xlsx-6-List_includes_2
Caption: Supplementary Data 5Analysis of expression, copy number and methylation for human GIS genes in colorectal cancer
Genes (10): FANCM, MMS19, POLI, RAD51, RPA1, TP53BP1, UBR1, VPS53, WAPL, ZSWIM7

Column: ncomms11256-s6.xlsx-5-Yeast_Homolog
Caption: Supplementary Data 5Analysis of expression, copy number and methylation for human GIS genes in colorectal cancer
Genes (7): MMS19, POLH, RAD51, RAD9A, TTK, UBR1, VPS53

Column: ncomms11256-s7.xlsx-1-Human_Gene
Caption: Supplementary Data 6Analysis of human GIS gene mutations in ovarian cancer
Genes (179): ABR, ACTR8, APLF, APTX, ASF1B, ATAD2, ATAD5, ATM, ATR, ATRIP, ATRX, BCR, BLM, BRCA1, BRCA2, BRIP1, BRSK1, CAMKK1, CCNH, CCNT1, CCNT2, CDC20, CDC20B, CDC50A, CDC73, CHAF1A, CHAF1B, CHEK2, CHMP6, CLSPN, CRY1, CSNK2B, CSTF2T, CUL3, DCLRE1C, DDB1, DDB2, DDX11, DNA2, DNAJA4, EME1, ERCC2, ERCC3, ERCC4, ERCC5, ERCC6, EXO1, FANCA, FANCC, FANCD2, FANCE, FANCF, FANCG, FANCI, FANCL, FANCM, FBH1, FEN1, GEN1, GTF2H4, H2AC11, H2AC25, H2AC8, H2AJ, HDAC1, HDAC3, HELQ, HLTF, HSPA14, HUS1, IFIH1, IGHMBP2, LIG1, LIG3, LIG4, MAD2L2, MCM3AP, MDC1, MLH1, MLH3, MNAT1, MRE11, MSH2, MSH3, MSH6, MUS81, NABP2, NBN, NFATC2IP, NPRL3, NSMCE2, NUP107, NUP133, NUP153, OGG1, PALB2, PBRM1, PIAS1, PIAS2, PMS1, PMS2, POLD1, POLD3, POLE, POLG, POLI, POLK, POLM, POLN, POLQ, PPP2R5A, PPP2R5B, PPP2R5C, PPP2R5D, PPP2R5E, PRDX5, PRKD1, PRKD2, PRKD3, PRKDC, RAD17, RAD18, RAD23A, RAD23B, RAD50, RAD51, RAD54B, RAD54L, RAD54L2, RBBP4, RBBP7, RBBP8, RDM1, RECQL, RECQL4, REV1, REV3L, RFC5, RIF1, RIGI, RMND5A, RMND5B, RNASEH2B, RNF10, RNF8, RPA1, RPA2, RPA4, RRM1, RRM2B, SHPRH, SIRT1, SIRT5, SLC25A39, SLX4, SMARCA1, SMC6, SMG5, SMG6, SMG7, SUPT3H, TERT, TIMELESS, TIPIN, TOP3A, TOP3B, TOPBP1, TP53BP1, UBR2, VPS53, WAPL, WDHD1, WRN, XAB2, XPC, XRCC1, XRCC3, XRCC6, ZMIZ1

Column: ncomms11256-s7.xlsx-2-Human_Gene; ncomms11256-s7.xlsx-3-Human_Gene; ncomms11256-s7.xlsx-8-List_includes_6
Caption: Supplementary Data 6Analysis of human GIS gene mutations in ovarian cancer
Genes (170): ABR, ACTR8, APLF, APTX, ASF1B, ATAD2, ATAD5, ATM, ATR, ATRIP, ATRX, BCR, BLM, BRCA1, BRCA2, BRIP1, BRSK1, CAMKK1, CCNH, CCNT1, CCNT2, CDC20, CDC20B, CDC50A, CDC73, CHAF1A, CHAF1B, CHEK2, CHMP6, CLSPN, CRY1, CSTF2T, CUL3, DCLRE1C, DDB1, DDB2, DDX11, DNA2, DNAJA4, ERCC2, ERCC3, ERCC4, ERCC5, ERCC6, EXO1, FANCA, FANCC, FANCD2, FANCE, FANCF, FANCG, FANCI, FANCL, FANCM, FBH1, FEN1, GEN1, GTF2H4, H2AC11, H2AC8, H2AJ, HDAC1, HDAC3, HELQ, HLTF, HSPA14, HUS1, IFIH1, IGHMBP2, LIG1, LIG3, LIG4, MAD2L2, MCM3AP, MDC1, MLH1, MLH3, MNAT1, MRE11, MSH2, MSH3, MSH6, MUS81, NABP2, NBN, NFATC2IP, NPRL3, NSMCE2, NUP107, NUP133, NUP153, OGG1, PALB2, PBRM1, PIAS2, PMS1, PMS2, POLD1, POLD3, POLE, POLG, POLI, POLK, POLM, POLN, POLQ, PPP2R5A, PPP2R5B, PPP2R5C, PPP2R5D, PPP2R5E, PRDX5, PRKD1, PRKD2, PRKD3, PRKDC, RAD17, RAD18, RAD23A, RAD23B, RAD50, RAD51, RAD54L, RAD54L2, RBBP4, RBBP7, RBBP8, RDM1, RECQL, RECQL4, REV3L, RFC5, RIF1, RIGI, RMND5A, RMND5B, RNASEH2B, RNF10, RNF8, RPA1, RPA2, RPA4, RRM1, RRM2B, SHPRH, SIRT5, SLC25A39, SLX4, SMARCA1, SMC6, SMG6, SMG7, SUPT3H, TERT, TIMELESS, TIPIN, TOP3A, TOP3B, TOPBP1, TP53BP1, UBR2, WAPL, WDHD1, WRN, XAB2, XPC, XRCC1, XRCC3, XRCC6, ZMIZ1

Column: ncomms11256-s7.xlsx-4-Human_Gene; ncomms11256-s7.xlsx-5-Human_Gene; ncomms11256-s7.xlsx-8-List_includes_7
Caption: Supplementary Data 6Analysis of human GIS gene mutations in ovarian cancer
Genes (44): ABR, APTX, ATAD5, ATM, ATRX, BCR, BRCA1, BRCA2, CCNT1, CDC20, CHEK2, ERCC6, FANCA, FANCD2, FANCM, FBH1, HDAC3, IGHMBP2, MAD2L2, MCM3AP, MDC1, MLH1, MRE11, MSH2, MSH6, MUS81, PALB2, PBRM1, POLG, POLN, PPP2R5B, PRKD2, PRKDC, RAD51, RIF1, RMND5B, RNASEH2B, RPA1, RPA2, SMARCA1, SMG6, TOPBP1, TP53BP1, ZMIZ1

Column: ncomms11256-s7.xlsx-6-Human_Gene
Caption: Supplementary Data 6Analysis of human GIS gene mutations in ovarian cancer
Genes (156): ACTR8, APLF, APTX, ASF1B, ATAD2, ATAD5, ATM, ATR, ATRIP, ATRX, BCR, BLM, BRCA1, BRCA2, BRIP1, BRSK1, CAMKK1, CCNH, CCNT1, CCNT2, CDC20, CDC20B, CDC50A, CDC73, CHAF1A, CHAF1B, CHEK2, CHMP6, CLSPN, CRY1, CSTF2T, CUL3, DCLRE1C, DDB1, DDB2, DDX11, DNA2, DNAJA4, ERCC2, ERCC3, ERCC4, ERCC5, ERCC6, EXO1, FANCA, FANCC, FANCE, FANCF, FANCG, FANCI, FANCL, FANCM, FBH1, FEN1, GEN1, GTF2H4, H2AC11, H2AC8, H2AJ, HDAC1, HDAC3, HELQ, HLTF, HSPA14, HUS1, IFIH1, IGHMBP2, LIG1, LIG3, LIG4, MCM3AP, MDC1, MLH1, MLH3, MNAT1, MSH2, MSH3, NABP2, NBN, NFATC2IP, NPRL3, NSMCE2, NUP107, NUP133, NUP153, PALB2, PBRM1, PIAS2, PMS1, PMS2, POLD1, POLD3, POLE, POLG, POLI, POLK, POLM, POLN, POLQ, PPP2R5A, PPP2R5C, PPP2R5D, PPP2R5E, PRDX5, PRKD1, PRKD2, PRKD3, PRKDC, RAD17, RAD18, RAD23A, RAD23B, RAD50, RAD54L, RAD54L2, RBBP4, RBBP7, RBBP8, RDM1, RECQL, REV3L, RFC5, RIF1, RIGI, RMND5A, RMND5B, RNF10, RPA4, RRM1, RRM2B, SHPRH, SIRT5, SLC25A39, SLX4, SMARCA1, SMC6, SMG6, SMG7, SUPT3H, TERT, TIMELESS, TIPIN, TOP3A, TOP3B, TOPBP1, TP53BP1, UBR2, WAPL, WDHD1, WRN, XAB2, XPC, XRCC1, XRCC3, XRCC6, ZMIZ1

Column: ncomms11256-s7.xlsx-7-Human_Gene; ncomms11256-s7.xlsx-8-List_includes_8
Caption: Supplementary Data 6Analysis of human GIS gene mutations in ovarian cancer
Genes (85): ABR, ACTR8, APTX, ATAD2, ATAD5, ATM, ATR, ATRX, BCR, BLM, BRCA1, BRCA2, BRIP1, BRSK1, CAMKK1, CCNT1, CDC20, CDC73, CHEK2, CSTF2T, DDB1, DDB2, DNA2, ERCC5, ERCC6, EXO1, FANCA, FANCC, FANCD2, FANCI, FANCL, FANCM, FBH1, FEN1, HDAC1, HDAC3, IFIH1, IGHMBP2, MAD2L2, MCM3AP, MDC1, MLH1, MRE11, MSH2, MSH3, MSH6, MUS81, NUP133, PALB2, PBRM1, PMS1, PMS2, POLG, POLI, POLM, POLN, PPP2R5B, PRKD1, PRKD2, PRKD3, PRKDC, RAD23B, RAD51, RAD54L, RAD54L2, REV3L, RFC5, RIF1, RMND5B, RNASEH2B, RPA1, RPA2, SHPRH, SIRT5, SLX4, SMARCA1, SMG6, TIMELESS, TOP3A, TOPBP1, TP53BP1, WAPL, XPC, XRCC1, ZMIZ1

Column: ncomms11256-s8.xlsx-1-Human_Gene
Caption: Supplementary Data 7Analysis of human GIS gene mutations in colorectal cancer
Genes (266): ABR, ACTR8, APLF, APTX, ASF1A, ASF1B, ATAD2, ATAD5, ATM, ATR, ATRIP, ATRX, BCR, BLM, BRCA1, BRCA2, BRIP1, BRSK1, BRSK2, CAMKK1, CAMKK2, CCNB1, CCNB2, CCNH, CCNK, CCNT1, CCNT2, CCS, CDC20, CDC20B, CDC50A, CDC50B, CDC73, CDK7, CETN2, CHAF1A, CHAF1B, CHEK1, CHEK2, CHMP6, CHTF18, CLSPN, CRY1, CRY2, CSNK2B, CSTF2, CSTF2T, CUL3, DCLRE1C, DDB1, DDB2, DDX11, DHX58, DLD, DNA2, DNAJA2, DNAJA4, DOT1L, DSCC1, EME1, EME2, ERCC1, ERCC2, ERCC3, ERCC4, ERCC5, ERCC6, ERCC8, EXO1, FAAP20, FAAP24, FAN1, FANCA, FANCB, FANCC, FANCD2, FANCE, FANCF, FANCG, FANCI, FANCL, FANCM, FBH1, FEN1, FZR1, GEN1, GTF2H1, GTF2H3, GTF2H4, H2AC11, H2AC12, H2AC13, H2AC25, H2AC4, H2AC6, H2AC8, H2AJ, HDAC1, HDAC2, HDAC3, HDAC8, HELQ, HLTF, HSPA14, HUS1, HUS1B, IFIH1, IGHMBP2, LIG1, LIG3, LIG4, MAD2L2, MCM3AP, MDC1, MLH1, MLH3, MMS19, MNAT1, MPLKIP, MRE11, MRPL2, MSH2, MSH3, MSH6, MUS81, NABP2, NBN, NFATC2IP, NHEJ1, NPRL3, NSMCE2, NUP107, NUP133, NUP153, OGG1, PALB2, PBRM1, PCNA, PFDN4, PIAS1, PIAS2, PIAS3, PIAS4, PIF1, PMS1, PMS2, POLD1, POLD3, POLE, POLE3, POLG, POLH, POLI, POLK, POLL, POLM, POLN, POLQ, POMP, PPP2R5A, PPP2R5B, PPP2R5C, PPP2R5D, PPP2R5E, PRDX1, PRDX2, PRDX4, PRDX5, PRDX6, PRKD1, PRKD2, PRKD3, PRKDC, PRRC2A, PRRC2C, PSMD4, PTTG1, RAD1, RAD17, RAD18, RAD23A, RAD23B, RAD50, RAD51, RAD51B, RAD51C, RAD51D, RAD52, RAD54B, RAD54L, RAD54L2, RAD9A, RAD9B, RBBP4, RBBP7, RBBP8, RDM1, RECQL, RECQL4, RECQL5, REV1, REV3L, RFC5, RIF1, RIGI, RMI1, RMND5A, RMND5B, RNASEH2A, RNASEH2B, RNF10, RNF168, RNF4, RNF8, RPA1, RPA2, RPA3, RPA4, RRM1, RRM2B, SAC3D1, SHPRH, SIRT1, SIRT5, SLC25A39, SLC25A40, SLX4, SMARCA1, SMARCA5, SMC6, SMG5, SMG6, SMG7, SUPT3H, TCEA2, TERT, TIMELESS, TIPIN, TOP3A, TOP3B, TOPBP1, TP53BP1, UBE2A, UBE2B, UBE2N, UBE2NL, UBE2V2, UBR1, UBR2, UVSSA, VPS53, WAPL, WDHD1, WDR73, WRN, XAB2, XPA, XPC, XRCC1, XRCC2, XRCC3, XRCC4, XRCC5, XRCC6, ZMIZ1, ZSWIM7

Column: ncomms11256-s8.xlsx-2-Human_Gene; ncomms11256-s8.xlsx-3-Human_Gene; ncomms11256-s8.xlsx-8-List_includes_6
Caption: Supplementary Data 7Analysis of human GIS gene mutations in colorectal cancer
Genes (259): ABR, ACTR8, APLF, APTX, ASF1A, ASF1B, ATAD2, ATAD5, ATM, ATR, ATRIP, ATRX, BCR, BLM, BRCA1, BRCA2, BRIP1, BRSK1, BRSK2, CAMKK1, CAMKK2, CCNB1, CCNB2, CCNH, CCNK, CCNT1, CCNT2, CCS, CDC20, CDC20B, CDC50A, CDC50B, CDC73, CDK7, CETN2, CHAF1A, CHAF1B, CHEK1, CHEK2, CHMP6, CHTF18, CLSPN, CRY1, CRY2, CSNK2B, CSTF2, CSTF2T, CUL3, DCLRE1C, DDB1, DDB2, DDX11, DHX58, DLD, DNA2, DNAJA2, DNAJA4, DOT1L, DSCC1, EME1, EME2, ERCC1, ERCC2, ERCC3, ERCC4, ERCC5, ERCC6, ERCC8, EXO1, FAAP20, FAAP24, FAN1, FANCA, FANCB, FANCC, FANCD2, FANCE, FANCF, FANCG, FANCI, FANCL, FANCM, FBH1, FEN1, FZR1, GEN1, GTF2H1, GTF2H3, GTF2H4, H2AC12, H2AC13, H2AC25, H2AC4, H2AC6, H2AC8, HDAC1, HDAC2, HDAC3, HDAC8, HELQ, HLTF, HSPA14, HUS1, HUS1B, IFIH1, IGHMBP2, LIG1, LIG3, LIG4, MAD2L2, MCM3AP, MDC1, MLH1, MLH3, MMS19, MNAT1, MPLKIP, MRE11, MRPL2, MSH2, MSH3, MSH6, MUS81, NABP2, NBN, NFATC2IP, NHEJ1, NPRL3, NUP107, NUP133, NUP153, OGG1, PALB2, PBRM1, PCNA, PFDN4, PIAS1, PIAS2, PIAS3, PIAS4, PIF1, PMS1, PMS2, POLD1, POLD3, POLE, POLE3, POLG, POLH, POLI, POLK, POLM, POLN, POLQ, POMP, PPP2R5A, PPP2R5B, PPP2R5C, PPP2R5D, PPP2R5E, PRDX1, PRDX2, PRDX4, PRDX5, PRDX6, PRKD1, PRKD2, PRKD3, PRKDC, PRRC2A, PRRC2C, PSMD4, PTTG1, RAD1, RAD17, RAD18, RAD23A, RAD23B, RAD50, RAD51B, RAD51C, RAD51D, RAD52, RAD54B, RAD54L, RAD54L2, RAD9A, RAD9B, RBBP4, RBBP7, RBBP8, RECQL, RECQL4, RECQL5, REV1, REV3L, RFC5, RIF1, RIGI, RMI1, RMND5A, RMND5B, RNASEH2A, RNF10, RNF168, RNF4, RNF8, RPA1, RPA2, RPA3, RPA4, RRM1, RRM2B, SAC3D1, SHPRH, SIRT1, SIRT5, SLC25A39, SLC25A40, SLX4, SMARCA1, SMARCA5, SMC6, SMG5, SMG6, SMG7, SUPT3H, TCEA2, TERT, TIMELESS, TIPIN, TOP3A, TOP3B, TOPBP1, TP53BP1, UBE2A, UBE2B, UBE2N, UBE2NL, UBE2V2, UBR1, UBR2, UVSSA, VPS53, WAPL, WDHD1, WDR73, WRN, XAB2, XPA, XPC, XRCC1, XRCC2, XRCC3, XRCC4, XRCC5, XRCC6, ZMIZ1, ZSWIM7

Column: ncomms11256-s8.xlsx-4-Human_Gene; ncomms11256-s8.xlsx-5-Human_Gene; ncomms11256-s8.xlsx-8-List_includes_7
Caption: Supplementary Data 7Analysis of human GIS gene mutations in colorectal cancer
Genes (185): ABR, ACTR8, APLF, APTX, ATAD2, ATAD5, ATM, ATR, ATRIP, ATRX, BLM, BRCA1, BRCA2, BRIP1, BRSK1, BRSK2, CAMKK2, CCNH, CCNK, CCNT1, CCNT2, CCS, CDC20B, CDC50A, CDC73, CETN2, CHEK1, CHEK2, CLSPN, CRY1, CRY2, CSNK2B, CSTF2, CSTF2T, CUL3, DCLRE1C, DDB1, DHX58, DLD, DNA2, DNAJA4, DOT1L, EME1, EME2, ERCC2, ERCC4, ERCC5, ERCC6, EXO1, FAAP24, FANCA, FANCB, FANCC, FANCD2, FANCE, FANCG, FANCI, FANCM, FBH1, GEN1, GTF2H3, H2AC12, H2AC25, HDAC1, HDAC2, HDAC3, HELQ, HLTF, HSPA14, HUS1B, IFIH1, IGHMBP2, LIG1, LIG3, LIG4, MAD2L2, MCM3AP, MDC1, MLH1, MLH3, MMS19, MNAT1, MRE11, MRPL2, MSH2, MSH3, MSH6, MUS81, NBN, NFATC2IP, NHEJ1, NUP107, NUP133, NUP153, PALB2, PBRM1, PFDN4, PIAS1, PIAS2, PIAS3, PIF1, PMS1, PMS2, POLD1, POLD3, POLE, POLG, POLH, POLI, POLK, POLM, POLQ, PPP2R5A, PPP2R5B, PPP2R5C, PPP2R5D, PPP2R5E, PRDX1, PRDX6, PRKD1, PRKD2, PRKDC, PRRC2A, PRRC2C, PTTG1, RAD1, RAD17, RAD18, RAD50, RAD52, RAD54B, RAD54L2, RAD9B, RBBP7, RBBP8, RECQL, RECQL4, RECQL5, REV1, REV3L, RFC5, RIF1, RIGI, RMI1, RMND5A, RMND5B, RNASEH2A, RNF168, RNF4, RNF8, RPA1, RRM2B, SHPRH, SIRT1, SLC25A39, SLC25A40, SLX4, SMARCA1, SMARCA5, SMC6, SMG5, SMG6, SMG7, SUPT3H, TCEA2, TIMELESS, TOP3A, TOPBP1, TP53BP1, UBE2A, UBE2B, UBE2NL, UBR2, UVSSA, VPS53, WAPL, WDHD1, WDR73, WRN, XPA, XRCC2, XRCC3, XRCC4, ZMIZ1, ZSWIM7

Column: ncomms11256-s8.xlsx-6-Human_Gene
Caption: Supplementary Data 7Analysis of human GIS gene mutations in colorectal cancer
Genes (253): ABR, ACTR8, APLF, APTX, ASF1A, ASF1B, ATAD2, ATAD5, ATM, ATR, ATRIP, ATRX, BCR, BLM, BRCA1, BRCA2, BRIP1, BRSK1, BRSK2, CAMKK1, CAMKK2, CCNB1, CCNB2, CCNH, CCNK, CCNT1, CCNT2, CCS, CDC20, CDC20B, CDC50A, CDC50B, CDC73, CDK7, CHAF1A, CHAF1B, CHEK1, CHEK2, CHMP6, CHTF18, CLSPN, CRY1, CRY2, CSNK2B, CSTF2, CSTF2T, CUL3, DCLRE1C, DDB1, DDB2, DDX11, DHX58, DLD, DNA2, DNAJA2, DNAJA4, DOT1L, DSCC1, EME1, EME2, ERCC1, ERCC2, ERCC3, ERCC4, ERCC5, ERCC6, ERCC8, EXO1, FAAP20, FAAP24, FAN1, FANCA, FANCB, FANCC, FANCD2, FANCF, FANCG, FANCI, FANCL, FANCM, FBH1, FEN1, FZR1, GEN1, GTF2H1, GTF2H3, GTF2H4, H2AC13, H2AC4, H2AC6, H2AC8, HDAC1, HDAC2, HDAC3, HDAC8, HELQ, HLTF, HSPA14, HUS1, HUS1B, IFIH1, IGHMBP2, LIG1, LIG3, LIG4, MAD2L2, MCM3AP, MDC1, MLH1, MLH3, MMS19, MNAT1, MPLKIP, MRE11, MRPL2, MSH2, MSH3, MSH6, MUS81, NABP2, NBN, NFATC2IP, NHEJ1, NPRL3, NUP107, NUP133, NUP153, OGG1, PALB2, PBRM1, PCNA, PFDN4, PIAS1, PIAS2, PIAS3, PIAS4, PIF1, PMS1, PMS2, POLD1, POLD3, POLE, POLE3, POLG, POLH, POLI, POLK, POLM, POLN, POLQ, POMP, PPP2R5A, PPP2R5B, PPP2R5C, PPP2R5D, PPP2R5E, PRDX1, PRDX2, PRDX4, PRDX5, PRDX6, PRKD1, PRKD2, PRKD3, PRKDC, PRRC2A, PRRC2C, PSMD4, PTTG1, RAD1, RAD17, RAD18, RAD23A, RAD23B, RAD50, RAD51B, RAD51C, RAD51D, RAD52, RAD54B, RAD54L, RAD54L2, RAD9A, RAD9B, RBBP4, RBBP7, RBBP8, RECQL, RECQL4, RECQL5, REV1, REV3L, RFC5, RIF1, RIGI, RMI1, RMND5A, RMND5B, RNASEH2A, RNF10, RNF168, RNF4, RNF8, RPA1, RPA2, RPA3, RPA4, RRM1, RRM2B, SAC3D1, SHPRH, SIRT1, SIRT5, SLC25A39, SLC25A40, SLX4, SMARCA1, SMARCA5, SMC6, SMG5, SMG6, SMG7, SUPT3H, TCEA2, TERT, TIMELESS, TIPIN, TOP3A, TOP3B, TOPBP1, TP53BP1, UBE2A, UBE2B, UBE2N, UBE2NL, UBE2V2, UBR1, UBR2, UVSSA, VPS53, WAPL, WDHD1, WDR73, WRN, XAB2, XPA, XPC, XRCC1, XRCC2, XRCC4, XRCC5, XRCC6, ZMIZ1

Column: ncomms11256-s8.xlsx-7-Human_Gene; ncomms11256-s8.xlsx-8-List_includes_8
Caption: Supplementary Data 7Analysis of human GIS gene mutations in colorectal cancer
Genes (224): ABR, ACTR8, APLF, APTX, ASF1A, ATAD2, ATAD5, ATM, ATR, ATRIP, ATRX, BCR, BLM, BRCA1, BRCA2, BRIP1, BRSK1, BRSK2, CAMKK1, CAMKK2, CCNB1, CCNB2, CCNH, CCNK, CCNT1, CCNT2, CCS, CDC20B, CDC50A, CDC73, CETN2, CHAF1A, CHEK1, CHEK2, CHMP6, CHTF18, CLSPN, CRY1, CRY2, CSNK2B, CSTF2, CSTF2T, CUL3, DCLRE1C, DDB1, DDB2, DDX11, DHX58, DLD, DNA2, DNAJA2, DNAJA4, DOT1L, EME1, EME2, ERCC1, ERCC2, ERCC3, ERCC4, ERCC5, ERCC6, EXO1, FAAP24, FAN1, FANCA, FANCB, FANCC, FANCD2, FANCE, FANCG, FANCI, FANCL, FANCM, FBH1, FEN1, FZR1, GEN1, GTF2H3, H2AC12, H2AC25, H2AC4, H2AC8, HDAC1, HDAC2, HDAC3, HELQ, HLTF, HSPA14, HUS1B, IFIH1, IGHMBP2, LIG1, LIG3, LIG4, MAD2L2, MCM3AP, MDC1, MLH1, MLH3, MMS19, MNAT1, MRE11, MRPL2, MSH2, MSH3, MSH6, MUS81, NABP2, NBN, NFATC2IP, NHEJ1, NUP107, NUP133, NUP153, OGG1, PALB2, PBRM1, PFDN4, PIAS1, PIAS2, PIAS3, PIF1, PMS1, PMS2, POLD1, POLD3, POLE, POLG, POLH, POLI, POLK, POLM, POLQ, POMP, PPP2R5A, PPP2R5B, PPP2R5C, PPP2R5D, PPP2R5E, PRDX1, PRDX6, PRKD1, PRKD2, PRKD3, PRKDC, PRRC2A, PRRC2C, PSMD4, PTTG1, RAD1, RAD17, RAD18, RAD23A, RAD23B, RAD50, RAD52, RAD54B, RAD54L, RAD54L2, RAD9B, RBBP7, RBBP8, RECQL, RECQL4, RECQL5, REV1, REV3L, RFC5, RIF1, RIGI, RMI1, RMND5A, RMND5B, RNASEH2A, RNF10, RNF168, RNF4, RNF8, RPA1, RRM1, RRM2B, SAC3D1, SHPRH, SIRT1, SIRT5, SLC25A39, SLC25A40, SLX4, SMARCA1, SMARCA5, SMC6, SMG5, SMG6, SMG7, SUPT3H, TCEA2, TERT, TIMELESS, TOP3A, TOP3B, TOPBP1, TP53BP1, UBE2A, UBE2B, UBE2N, UBE2NL, UBR1, UBR2, UVSSA, VPS53, WAPL, WDHD1, WDR73, WRN, XAB2, XPA, XPC, XRCC2, XRCC3, XRCC4, XRCC5, XRCC6, ZMIZ1, ZSWIM7

Column: ncomms11256-s5.xlsx-1-Human_Gene; ncomms11256-s5.xlsx-2-Human_Gene; ncomms11256-s5.xlsx-3-Human_Gene; ncomms11256-s5.xlsx-4-List_includes_2
Caption: Supplementary Data 4Analysis of expression, copy number and methylation for human GIS genes in ovarian cancer
Genes (45): ATAD5, BRCA1, BRCA2, CCNB1, CCNH, CDK7, DNAJA2, ERCC1, ERCC6, ERCC8, FANCM, FZR1, GTF2H1, GTF2H2, GTF2H5, LIG3, MLH1, MMS19, MSH3, PALB2, PBRM1, POLI, POLK, POLL, POMP, PPP2R5E, PRKD2, RAD17, RAD23B, RAD51, REV3L, RNASEH2B, RPA1, RRM1, SHPRH, SLX4, SMG6, TOP3A, TP53BP1, UBR1, WRN, XPA, XRCC4, XRCC6, ZSWIM7

Column: ncomms11256-s5.xlsx-5-Human_Gene; ncomms11256-s5.xlsx-6-List_includes_2
Caption: Supplementary Data 4Analysis of expression, copy number and methylation for human GIS genes in ovarian cancer
Genes (41): BRCA2, CCNB1, CCNH, CDK7, DNAJA2, ERCC1, ERCC6, ERCC8, FANCM, FZR1, GTF2H1, GTF2H2, GTF2H5, LIG3, MLH1, MMS19, MSH3, PALB2, PBRM1, POLI, POLK, POLL, POMP, PPP2R5E, PRKD2, RAD17, RAD23B, REV3L, RNASEH2B, RPA1, RRM1, SHPRH, SLX4, TOP3A, TP53BP1, UBR1, WRN, XPA, XRCC4, XRCC6, ZSWIM7

Column: ncomms11256-s9.xlsx-1-Human_Gene; ncomms11256-s9.xlsx-2-List_includes_2
Caption: Supplementary Data 8Combined analysis of mutations, expression, copy number and methylation for human GIS genes in colorectal and ovarian cancer
Genes (191): ABR, ACTR8, APLF, APTX, ATAD2, ATAD5, ATM, ATR, ATRIP, ATRX, BLM, BRCA1, BRCA2, BRIP1, BRSK1, BRSK2, CAMKK2, CCNB1, CCNH, CCNK, CCNT1, CCNT2, CCS, CDC20B, CDC50A, CDC73, CETN2, CHEK1, CHEK2, CLSPN, CRY1, CRY2, CSNK2B, CSTF2, CSTF2T, CUL3, DCLRE1C, DDB1, DHX58, DLD, DNA2, DNAJA4, DOT1L, EME1, EME2, ERCC2, ERCC4, ERCC5, ERCC6, EXO1, FAAP24, FANCA, FANCB, FANCC, FANCD2, FANCE, FANCF, FANCG, FANCI, FANCM, FBH1, GEN1, GTF2H3, H2AC12, H2AC25, HDAC1, HDAC2, HDAC3, HELQ, HLTF, HSPA14, HUS1B, IFIH1, IGHMBP2, LIG1, LIG3, LIG4, MAD2L2, MCM3AP, MDC1, MLH1, MLH3, MMS19, MNAT1, MRE11, MRPL2, MSH2, MSH3, MSH6, MUS81, NBN, NFATC2IP, NHEJ1, NUP107, NUP133, NUP153, PALB2, PBRM1, PFDN4, PIAS1, PIAS2, PIAS3, PIF1, PMS1, PMS2, POLD1, POLD3, POLE, POLG, POLH, POLI, POLK, POLM, POLQ, PPP2R5A, PPP2R5B, PPP2R5C, PPP2R5D, PPP2R5E, PRDX1, PRDX6, PRKD1, PRKD2, PRKDC, PRRC2A, PRRC2C, PTTG1, RAD1, RAD17, RAD18, RAD50, RAD51, RAD52, RAD54B, RAD54L2, RAD9B, RBBP7, RBBP8, RECQL, RECQL4, RECQL5, REV1, REV3L, RFC5, RIF1, RIGI, RMI1, RMND5A, RMND5B, RNASEH2A, RNF168, RNF4, RNF8, RPA1, RPA2, RRM2B, SHPRH, SIRT1, SLC25A39, SLC25A40, SLX4, SMARCA1, SMARCA5, SMC6, SMG5, SMG6, SMG7, SUPT3H, TCEA2, TIMELESS, TOP3A, TOPBP1, TP53BP1, UBE2A, UBE2B, UBE2NL, UBR1, UBR2, UVSSA, VPS53, WAPL, WDHD1, WDR73, WRN, XPA, XRCC2, XRCC3, XRCC4, XRCC6, ZMIZ1, ZSWIM7
